Gene lists read by software from the paper's tables and supplementary files (Rummagene). Names were converted to human gene symbols, whatever the organism studied; row order is not kept.

Genes (1610): A2M, AAMDC, AASDHPPT, ABCA5, ABCC5, ABCD3, ABHD18, ABHD5, ABI1, ABI2, ABI3, ABL2, ABRACL, ABRAXAS1, ACAP2, ACP1, ACP6, ACSS3, ACVR2B, ADAM10, ADAM32, ADAMTS10, ADCK1, ADH5, ADK, AEBP2, AFF2, AGFG1, AGPAT5, AIG1, AK9, AKAP8L, AKIP1, AKT3, ALG14, ALG5, ALG6, ALKBH7, ALMS1, ALPK2, AMOTL1, ANAPC16, ANAPC4, ANKRD13C, ANKRD37, ANO4, ANO6, AOPEP, AP4E1, APAF1, APBB1IP, APIP, APOBEC2, APOOL, APPL1, ARAP2, ARB2A, ARGLU1, ARHGAP10, ARHGAP18, ARHGAP29, ARHGAP31, ARHGAP5, ARHGAP6, ARHGAP9, ARHGEF6, ARID2, ARID4A, ARK2C, ARL13B, ARL15, ARL2BP, ARL4A, ARL5A, ARL5B, ARMC8, ARMH4, ARPC3, ARPC5, ARRDC3, ARRDC5, ARSK, AS3MT, ASB3, ASDURF, ASNS, ASPH, ASTN2, ATAD2, ATF2, ATF6, ATF7IP, ATG12, ATIC, ATM, ATOSA, ATP1A1, ATP23, ATP2B1, ATP5IF1, ATP5MC2, ATP5MC3, ATP5MK, ATP5PF, ATP5PO, ATP6V0A1, ATP6V0E1, ATP6V1F, ATP6V1G1, ATRNL1, ATXN7, ATXN7L3B, AUH, AVL9, AZIN1, B3GLCT, B4GALT4, BAG4, BAIAP2, BARD1, BAZ2B, BCAP29, BCL11A, BCL2L11, BCLAF1, BDH2, BEND7, BEX3, BIRC2, BLNK, BLOC1S6, BLTP3B, BMF, BNIP2, BORCS7, BRI3, BTBD1, BTBD3, BTBD8, BTD, BTF3L4, BTG2, C11orf58, C11orf65, C12orf57, C15orf61, C18orf21, C18orf32, C1D, C1orf105, C1orf122, C1orf21, C1orf53, C1orf54, C21orf91, C2CD5, C2orf69, C2orf76, C4orf17, C4orf33, C5AR1, C5orf24, CAB39L, CABLES1, CACHD1, CACNA2D4, CACNB4, CACUL1, CADM1, CADPS2, CALCRL, CALHM2, CALU, CAMK2D, CAMKK2, CAMKMT, CARD14, CARHSP1, CASD1, CASK, CAT, CATSPER2, CAV2, CBR3, CBR4, CBX5, CCDC112, CCDC12, CCDC146, CCDC167, CCDC171, CCDC186, CCDC28A, CCDC34, CCDC6, CCDC88A, CCNG1, CCNI, CCNK, CCNT2, CCPG1, CCR3, CCSER2, CD1E, CD2, CD2AP, CD300H, CD302, CD3G, CD59, CD63, CD68, CD83, CDC14A, CDC14B, CDC26, CDC40, CDC42BPA, CDC50A, CDC7, CDH12, CDH23, CDH26, CDK14, CDK17, CDK6, CDKL5, CDKN1C, CDKN2C, CEBPZ, CEBPZOS, CEMIP2, CEP112, CEP128, CEP162, CEP170, CEP20, CEP44, CEP78, CEP85L, CEP97, CERT1, CETN2, CETN3, CFAP36, CFAP91, CFAP96, CFAP97, CFAP99, CFD, CFDP1, CFTR, CGGBP1, CHCHD1, CHCHD7, CHD1, CHD6, CHD7, CHM, CHMP4B, CHRAC1, CHST7, CIAO2B, CIBAR1, CIRBP, CIRSR, CKAP2, CKAP5, CLASP2, CLCN6, CLDN1, CLDN7, CLDND1, CLDND2, CLEC5A, CLIC2, CLIC4, CLK1, CLOCK, CLTC, CLYBL, CMC1, CMC2, CMC4, CMSS1, CNIH4, CNOT6L, CNOT7, CNOT8, CNRIP1, CNTN5, CNTRL, COA1, COA5, COCH, COL25A1, COMMD10, COMMD3, COX14, COX20, COX5A, COX7A2L, COX8A, COXFA4, CP, CPD, CPNE3, CPPED1, CPS1, CPSF6, CREB1, CREB3L2, CREB5, CREBL2, CREBRF, CRIM1, CRLF3, CROT, CRTAP, CRYBB1, CRYBG3, CRYZL1, CSDE1, CSGALNACT2, CSKMT, CSNK1A1, CSNK1G3, CSPP1, CST3, CSTB, CSTF3, CTNNA1, CTPS2, CTSK, CTSS, CUBN, CUL3, CUL5, CUTA, CWC25, CWC27, CWF19L2, CX3CR1, CXCL1, CXCL6, CXCL8, CXCR4, CYB5A, CYBRD1, CYP20A1, CYP27A1, CYP4V2, CYSLTR2, CYSTM1, CZIB, DAB2IP, DACH1, DAPK1, DAZAP2, DBI, DBP, DCAF17, DCLRE1C, DCP2, DCUN1D1, DDHD1, DDIT3, DDX18, DDX21, DDX46, DENND1B, DENND4A, DENND5B, DESI2, DHRS12, DHTKD1, DHX29, DHX36, DHX40, DIP2C, DIPK1A, DIS3, DISP1, DKKL1, DLC1, DLG2, DLGAP1, DMAC1, DNAH7, DNAJB14, DNAJB9, DNAJC1, DNAJC10, DNAJC18, DNAJC19, DNAJC24, DNAJC3, DNAJC4, DNM1, DOCK11, DOCK7, DOP1A, DPCD, DPH6, DPM1, DPM3, DPY19L1, DPYSL3, DRC10, DSCC1, DTHD1, DUSP11, DUSP12, DUSP22, DYNLRB1, DYNLRB2, DYNLT3, EAF2, EBI3, ECHDC1, EDEM1, EDEM3, EEA1, EEF1AKMT3, EHBP1, EIF1AX, EIF1B, EIF2A, EIF2AK4, EIF3E, EIF3M, EIF4A1, EIF4EBP1, EIF5, EIF5A2, ELANE, ELMO1, ELOVL6, EMC4, EMC6, ENAH, ENKUR, ENOSF1, ENOX2, ENPP5, ENTPD4, ENY2, EPC1, EPC2, EPGN, EPHB1, EPS8, ERBIN, ERCC6L2, EREG, ERGIC2, ERO1B, ESCO1, ESRRB, ETAA1, ETV2, ETV3, EVI5, EXD1, EXOC5, EXOC6, EXOC6B, EXOSC1, EXOSC8, EXT1, F8, FAF1, FAM117B, FAM133B, FAM13B, FAM174A, FAM174C, FAM204A, FAM241B, FAM76B, FAM91A1, FANCI, FANCL, FASTKD1, FAT3, FAU, FBXL20, FBXL4, FBXO32, FBXO9, FCER1G, FCGRT, FCHO2, FER, FGF2, FHIT, FKBP11, FKBP5, FKBP7, FLT3, FLYWCH2, FMC1, FMNL2, FMR1, FN1, FNBP1L, FOS, FOSB, FOXN3, FOXO1, FOXP1, FRA10AC1, FRMD4B, FSBP, FSD1L, FTH1, FUOM, FUT8, FXYD1, FXYD6, FXYD7, GABARAP, GABARAPL1, GABARAPL2, GALNT7, GATM, GBE1, GCA, GDPD1, GGH, GIN1, GINM1, GINS3, GKAP1, GLIPR1, GLIPR2, GLIS3, GLO1, GLRX2, GLT1D1, GLUL, GMFG, GNAI1, GNAS, GNG2, GNG5, GNG7, GNPDA1, GOLGB1, GOLM2, GOSR1, GPATCH8, GPBP1, GPCPD1, GPR137B, GPX4, GPX7, GRK5, GRSF1, GSAP, GSPT2, GTF2A1, GTF2A2, GTF2F2, GTF2H5, GTF3C3, GUF1, GXYLT1, GZMM, H1-0, H2AC20, H2AC21, H2AJ, H2AZ1, H2AZ2, H3-3A, HACD1, HACD4, HADH, HAPSTR1, HCST, HDAC9, HDDC2, HDGFL3, HECA, HELQ, HERPUD1, HES1, HEXA, HHEX, HIBCH, HIF1A, HIGD2A, HIKESHI, HINT2, HIVEP2, HLA-DMA, HLA-DOA, HLA-DOB, HLTF, HMCN1, HMCN2, HMGB1, HMGN3, HNRNPA3, HNRNPDL, HNRNPH3, HNRNPK, HOOK3, HOXA5, HP1BP3, HPS3, HSCB, HSF2BP, HTATIP2, HTR7, HYCC1, HYCC2, HYLS1, IBTK, ICA1, ICE2, IDI1, IFNAR1, IFNGR1, IFT20, IFT25, IFT27, IFT46, IFT57, IFT74, IFT80, IFT88, IGF1, IGFLR1, IKBIP, IL13RA1, IL1R2, IMMP1L, IMMP2L, INAFM1, ING3, INO80D, INPP5F, INSL3, INSR, INTS6L, INTS7, IPMK, IPO7, IPO8, IQGAP2, IRAK3, IRAK4, IRF4, ISCA1, ISCA2, ISCU, ITFG1, ITGA1, ITGA2, ITGA4, ITGAE, ITGAV, ITGB1, ITGB1BP1, ITGB5, ITM2B, JAK1, JMJD1C, JMY, JPT1, JUN, KANSL1L, KANSL2, KAT7, KAT8, KATNA1, KBTBD3, KCNA3, KDM2B, KGD4, KIAA1143, KIAA1328, KIF20B, KIRREL1, KLF12, KLF13, KLF3, KLF9, KLHDC2, KLHL24, KLHL3, KLHL33, KLHL6, KMT2E, KMT5B, KPNA3, KPNA4, KRAS, KRR1, KRTCAP2, KYAT3, LACTB2, LAMTOR4, LANCL2, LAPTM4A, LARGE1, LATS1, LCORL, LDHD, LDOC1, LEF1, LEPROTL1, LGALS1, LGALS3, LIMCH1, LINGO3, LLPH, LMAN1, LNPK, LPAR1, LPGAT1, LRBA, LRRC36, LRRC40, LRRC58, LRRC75A, LRRCC1, LSM1, LSM5, LSM7, LSM8, LTC4S, LUZP2, LY96, LYRM7, LYSET, LYSMD3, M6PR, MACROH2A2, MAF, MAGED1, MAGEE2, MAGEH1, MAGOH, MAGT1, MAMDC2, MAML2, MAN1A2, MANEAL, MAOA, MAP1LC3B, MAP2K6, MAP3K20, MAP3K5, MAP4K5, MAPDA, MAPK13, MARCHF7, MARCKS, MARF1, MARK1, MBIP, MBNL1, MBNL3, MBTD1, MBTPS2, MCTP1, MCTS1, MDFIC, MDP1, ME1, MED30, MED31, MED4, MEF2A, MEF2C, MET, MFF, MGAT4A, MGAT5B, MGST1, MGST3, MID2, MIER1, MIMS2, MISO1, MLLT3, MMP16, MMS22L, MOB1B, MOCS2, MORC4, MOSPD2, MOSPD3, MPDZ, MPHOSPH6, MPP3, MREG, MROH9, MRPL17, MRPL20, MRPL3, MRPL33, MRPL39, MRPL41, MRPL42, MRPL52, MRPL55, MRPS14, MRPS18C, MRPS21, MRPS23, MRPS25, MRPS6, MRTFB, MS4A2, MS4A8, MSR1, MSRB3, MTF2, MTMR8, MTPN, MTRF1L, MTURN, MYEF2, MYL6, MYNN, MYO10, MYO1E, MYSM1, N4BP1, NAA20, NAV3, NBDY, NBEA, NBEAL1, NCALD, NCAPD2, NCAPH, NCEH1, NCK1, NCKAP5L, NCOA3, NCOA7, NDRG2, NDST3, NDUFA11, NDUFA12, NDUFA13, NDUFA2, NDUFA6, NDUFAB1, NDUFB2, NDUFB4, NDUFB5, NDUFB6, NDUFB7, NDUFC2, NDUFS4, NEDD1, NEDD8, NEDD9, NEK1, NEK10, NEK3, NEMF, NET1, NEXN, NF1, NFATC2, NFKBIA, NFKBID, NFU1, NIPSNAP3A, NKAPD1, NKG7, NKIRAS1, NME1, NME2, NME3, NME7, NME9, NMNAT3, NOB1, NOL7, NOP53, NOTCH2, NPL, NR1D2, NR2C1, NR3C1, NRG2, NRP1, NRP2, NSMCE2, NTPCR, NUCKS1, NUDT13, NUDT14, NUDT16, NUP42, OARD1, OCIAD1, OFD1, OGA, OGDH, OPHN1, OPRM1, ORC3, ORC6, OSBPL10, OSBPL1A, OSBPL3, OSBPL6, OSBPL8, OSER1, OST4, OTUD7A, OTULINL, OXR1, PABPC5, PACRG, PAIP2, PAK2, PALLD, PAM, PAN3, PAPOLA, PARD3, PARVB, PATJ, PBRM1, PBX1, PCBD1, PCBD2, PCBP2, PCBP3, PCCB, PCDHAC2, PCDHGC3, PCMT1, PCMTD1, PCMTD2, PCNA, PCNX1, PCNX4, PDCD5, PDE10A, PDE4B, PDE4D, PDE5A, PDE7B, PDGFD, PDK1, PDS5A, PDZK1, PET100, PET117, PEX7, PFDN2, PFDN5, PGLS, PGM2L1, PHACTR1, PHAX, PHC3, PHF20, PHF20L1, PHF3, PHF5A, PHF6, PHIP, PHOSPHO2, PHOX2A, PI16, PICALM, PID1, PIGF, PIGK, PIGP, PIGX, PIK3C2A, PIK3CB, PIK3IP1, PIK3R1, PIN4, PITPNC1, PJA2, PKIB, PKN2, PKP4, PLA2G12A, PLA2G7, PLBD1, PLEKHA5, PLEKHB1, PLEKHM3, PLEKHO1, PLGRKT, PLLP, PLTP, PLVAP, PLXDC2, PMAIP1, PNISR, PNN, PNPLA8, PNRC1, POC1B, POLB, POLE, POLI, POLR1D, POLR2G, POLR2H, POLR2I, POLR2K, POLR2L, PON2, POT1, POU6F1, PPIH, PPIL4, PPIP5K2, PPM1L, PPP1CB, PPP1CC, PPP1R12A, PPP1R2, PPP1R35, PPP2R5A, PPP6C, PPTC7, PRDX2, PRDX4, PRDX6, PRELID1, PRELID2, PREPL, PREX2, PRIM2, PRKACB, PRKAR2B, PRKD1, PRKD3, PRMT3, PRP4K, PRPF39, PRTFDC1, PRXL2C, PSD3, PSENEN, PSIP1, PSMB1, PSMD6, PSMG2, PSPC1, PSTK, PTDSS2, PTEN, PTER, PTGER1, PTGFR, PTGFRN, PTGS1, PTGS2, PTK7, PTP4A2, PTPN11, PTPN13, PTRHD1, PTS, PWWP2A, PXK, QDPR, QKI, RAB11FIP2, RAB18, RAB28, RAB2A, RAB8B, RABAC1, RABEP1, RACK1, RALGAPA1, RAMAC, RANBP17, RANGRF, RAP1A, RAP1B, RAPH1, RARS2, RASA2, RASAL3, RASSF2, RB1, RBM18, RBM27, RBM3, RBM39, RBMS2, RBPJ, RBPMS, RC3H1, RC3H2, RCOR3, RECQL, REEP3, REL, RELN, REPS2, RET, RETREG1, REV3L, REX1BD, RFC1, RFC4, RFC5, RFX3, RGS10, RGS18, RHEB, RIF1, RINT1, RIOK3, RIPK1, RIT1, RLF, RMDN1, RMDN2, RMND5A, RNASEH2A, RNASEK, RNF111, RNF13, RNF130, RNF145, RNF157, RNF168, RNF180, RNF19A, RNF2, RNF217, RNF7, RNPC3, ROCK2, ROMO1, RORA, RP9, RPF2, RPIA, RPL10, RPL11, RPL12, RPL13, RPL14, RPL17, RPL18, RPL18A, RPL22, RPL24, RPL26, RPL27A, RPL28, RPL29, RPL3, RPL31, RPL32, RPL35, RPL36, RPL36A, RPL36AL, RPL37, RPL38, RPL7A, RPL8, RPL9, RPLP0, RPLP1, RPP30, RPS11, RPS12, RPS16, RPS18, RPS19, RPS20, RPS21, RPS25, RPS27A, RPS4X, RPS5, RPS6, RPS6KA3, RPS8, RPSA, RRAGB, RRAS2, RRM2B, RSBN1, RSL24D1, RSPH9, RSU1, RTF1, RTRAF, RUFY2, RUNDC3B, RUNX3, RWDD3, RWDD4, RXYLT1, RYBP, S100A13, S100A4, S1PR1, SAAL1, SACM1L, SAMD13, SAMTOR, SAP18, SAP30, SARAF, SARNP, SASS6, SAT1, SAT2, SATB1, SAXO6, SCAND1, SDHAF3, SEC22A, SEC62, SEC63, SECISBP2L, SELENOF, SELENOM, SELENOW, SENP2, SEPTIN10, SEPTIN11, SEPTIN7, SERINC1, SERP1, SERPINE1, SERPINE2, SESN3, SETD4, SETD9, SF3B1, SF3B6, SFXN1, SGK3, SGSH, SH3BGRL3, SH3GLB1, SH3KBP1, SHBG, SHC4, SHOC2, SHPRH, SHTN1, SIDT1, SIRPB2, SIRT1, SIVA1, SKAP1, SKIL, SLC16A9, SLC17A5, SLC18B1, SLC19A1, SLC23A1, SLC23A2, SLC24A5, SLC25A12, SLC25A13, SLC25A33, SLC25A36, SLC26A11, SLC2A13, SLC2A5, SLC30A6, SLC35G1, SLC38A1, SLC38A9, SLC44A1, SLC46A3, SLC9A7, SLC9A9, SLF1, SLIRP, SLIT1, SLU7, SMAD5, SMARCA1, SMARCA2, SMARCA5, SMC1A, SMC2, SMC3, SMC6, SMDT1, SMG1, SMIM14, SMIM26, SMYD2, SMYD3, SNAPIN, SNRPB2, SNRPD2, SNRPD3, SNX13, SNX14, SNX29, SNX3, SNX5, SNX7, SON, SORD, SOS2, SPA17, SPAG16, SPAST, SPATA1, SPCS1, SPCS3, SPOPL, SPPL2A, SPRTN, SPRYD7, SPTBN1, SPX, SRBD1, SREK1, SRGN, SRP72, SRPK2, SRSF11, SRSF5, SS18L2, SSB, SSBP1, SSBP2, SSR1, SSR3, SSR4, ST8SIA4, STAG2, STAMBP, STIM2, STK38L, STMP1, STX7, STXBP5, SUDS3, SUGCT, SUGT1, SUMO2, SVBP, SVIL, SYCP3, SYF2, SYNC, SYTL1, SYTL4, SZRD1, TAF15, TAMALIN, TANC1, TBC1D12, TBC1D15, TBC1D19, TBC1D32, TBC1D4, TBC1D8B, TBCK, TBL1XR1, TCAF1, TCF4, TCP11L2, TDG, TET1, TEX10, TEX14, TEX30, TFAM, TFPI2, TGDS, TGFB1, TGIF2, TGM5, THADA, THAP5, THAP9, THBS1, THOC1, THSD4, TIGD2, TIMM10, TIMM9, TIPARP, TM2D1, TM6SF1, TM9SF3, TMA16, TMA7, TMEM126A, TMEM135, TMEM14A, TMEM14C, TMEM160, TMEM165, TMEM167A, TMEM167B, TMEM185A, TMEM25, TMEM38B, TMEM41B, TMEM59, TMEM60, TMEM64, TMEM9B, TMF1, TMPRSS12, TMPRSS13, TMSB10, TMTC2, TMTC3, TNFSF8, TNKS, TOB2, TOGARAM1, TOMM20, TOMM5, TOMM6, TOPBP1, TPK1, TPM3, TPPP3, TPRKB, TPT1, TRAM1, TRAPPC6A, TRAPPC6B, TRDMT1, TRERF1, TRIM23, TRIP4, TRMT11, TRMT13, TRMT61B, TRPA1, TRPM6, TRPM7, TRPS1, TRPT1, TRUB1, TSEN15, TSGA10, TSHR, TSPAN3, TSPAN31, TSPAN5, TSPAN6, TSPEAR, TSTD3P, TTC14, TTC21B, TTC28, TTC3, TTC32, TTC33, TTL, TUBB6, TUBGCP5, TUT4, TVP23B, TWF1, TXLNG, TXNDC17, TXNIP, TXNL1, TYROBP, U2SURP, UBA52, UBAC2, UBE2B, UBE2D2, UBE2E3, UBE2K, UBE3D, UBLCP1, UBN2, UBR3, UBR5, UBXN2B, UBXN7, UEVLD, UFC1, UGGT1, UHMK1, UIMC1, ULK2, UNC5B, UQCC2, UQCC6, UQCR10, UQCRH, UQCRQ, URI1, USHBP1, USP1, USP13, USP15, USP16, USP40, USP45, USP8, UTP23, UXT, VAMP4, VAMP7, VCAN, VDAC1, VEGFC, VKORC1, VKORC1L1, VMA21, VPS13C, VPS26A, VPS29, VRK1, VSIG10, VSIG4, VWA8, WAPL, WARS2, WASL, WBP4, WDR41, WDR43, WDR83OS, WDSUB1, WIF1, WWTR1, XPA, XRCC4, XRN1, XTBD1, XYLT1, YBEY, YEATS2, YIPF4, YIPF6, YPEL2, YPEL3, YTHDF3, YWHAQ, YY1, ZBTB1, ZBTB11, ZBTB20, ZBTB25, ZBTB35, ZBTB41, ZC2HC1A, ZC3H11A, ZC3H8, ZCCHC10, ZDHHC1, ZDHHC15, ZDHHC17, ZDHHC20, ZFHX3, ZFP1, ZFP82, ZFX, ZFYVE16, ZFYVE9, ZKSCAN8, ZMYM4, ZMYM5, ZMYM6, ZNF184, ZNF197, ZNF207, ZNF24, ZNF280D, ZNF292, ZNF326, ZNF333, ZNF33B, ZNF354B, ZNF354C, ZNF362, ZNF395, ZNF41, ZNF432, ZNF451, ZNF567, ZNF644, ZNF654, ZNF655, ZNF667, ZNF699, ZNF706, ZNF711, ZNF800, ZPBP
Column: DataSheet_1.xlsx-CD14_D7-Unnamed_7
Caption: and 39 at day 15 (14 upregulated and 25 downregulated) ( Figure 3A ; **Supplementary File 1**)  Click here for additional data file

Genes (128): ACP2, ADPRS, ALG12, APEH, ARAP1, ARID1A, ASGR2, ATG101, B3GNT3, BORCS6, C11orf68, C1QA, CD19, CD79B, CDC34, CEBPB, CHST12, CKB, CLDN15, CLN8, CMPK2, CMTM7, CNPPD1, CREB3, CSK, CTSZ, DHX58, DMAP1, DNPEP, DPP7, DRG2, DUSP2, DYNC1H1, EHD1, EID2, EIF2B2, ESYT1, FCGR3A, FDXR, FIBP, FOXS1, GATD3, GEMIN7, GPR35, GSDMD, H1-10, HMCES, HSF1, IFFO1, IFI6, IFIT3, IL27, IRF9, ISG15, KAT5, KPTN, LAMP1, LAT2, LRRC25, LTB, LYN, MAFG, MGAT4B, MIF4GD, MOV10, MPP1, MS4A1, MX1, MX2, MYOF, NAPRT, NPRL3, NR1H3, NUP210, OAS2, OGFR, PAQR4, PARP9, PHF2, PITPNM2, PLEC, PPIF, PPP1R3D, PRR5, PTGES2, PTOV1, PTPRCAP, RAB9A, RBCK1, RELT, RGS19, RIPOR1, RNF126, RNF19B, RNPEP, RNPEPL1, RTP4, SEPTIN1, SIGIRR, SLC25A11, SLC25A38, SLC2A6, SLC35H1, SLC39A7, SLC68A1, SMARCB1, SMIM3, SNAP29, SRRT, STING1, STX11, STX4, SYNGR2, TBCD, TMED8, TMEM101, TNIP2, TRADD, TRANK1, TRIM25, TSR3, TUBB4B, UBA7, WIPI2, XAF1, XPO6, ZBTB7A, ZNFX1
Column: DataSheet_1.xlsx-CD14_D15-Unnamed_1
Caption: and 39 at day 15 (14 upregulated and 25 downregulated) ( Figure 3A ; **Supplementary File 1**)  Click here for additional data file

Genes (56): ADAM32, ASDURF, ATF6, ATG12, ATP5MC2, C1D, C1orf105, CASQ1, CD302, CLDND1, DNAJC19, EPC1, FAR1, FTH1, GALNT7, GNAS, H3-3A, HNRNPK, IPMK, ITGA1, ITGA2, KHDC4, M6PR, MAP1LC3B, MOCS2, NDUFB2, NF1, OSBPL10, PAPOLA, POLR2K, PPP1R35, PTS, RAMAC, RCOR3, RIT1, RNF180, RNF19A, RPL17, RPS25, RRM2B, SCAF4, SHOC2, SLC25A36, SMIM26, SNX10, SYCP3, THAP5, TMEM41B, TPK1, TPRKB, TRPT1, TTL, VPS29, YTHDF3, ZDHHC20, ZNF451
Column: DataSheet_1.xlsx-CD14_D15-Unnamed_7
Caption: and 39 at day 15 (14 upregulated and 25 downregulated) ( Figure 3A ; **Supplementary File 1**)  Click here for additional data file

Paper: PMC10619675 (part 5 of 5)
